Paper: PMC7206869
Source: Rummagene, which extracts columns of genes from supplementary tables. Genes are given as human symbols even where the study used another organism, and not in the table's order.

Column: ECAM2020-1584052.nxml--geneSymbol
Caption: in the AMI and UAP groups (P < 0.05, FC ≥2) (Tables 2 and **3**)  Expression profiles of 145 circRNAs that were downregulated (P < 0.05, FC ≥ 2)—MRPL39ABCA5CCT8FN1KLHL4PTPRHPYCR1
Genes (7): ABCA5, CCT8, FN1, KLHL4, MRPL39, PTPRH, PYCR1
